Paper: PMC9935398 (part 2 of 2)
Source: Rummagene, which extracts columns of genes from supplementary tables. Genes are given as human symbols even where the study used another organism, and not in the table's order.

Column: 41594_2022_908_MOESM3_ESM.xlsx-Supplementary_Table_7_sheet3-Unnamed_1; 41594_2022_908_MOESM3_ESM.xlsx-Supplementary_Table_9_sheet3-Unnamed_1
Caption: 50 µm. Germinal vesicle, GV; metaphase I, MI; metaphase II, MII; one-cell, 1C; two-cell, **2**  Supplementary Tables 1–19
Genes (1191): ABCA3, ABCD1, ABCD3, ABCD4, ABHD17B, ABHD2, ABI1, ABL2, ABR, ACAA2, ACER3, ACIN1, ACOX1, ACSL3, ACSS2, ACTR1B, ACTR2, ACTR3, ADAM19, ADAMTS17, ADAT1, ADCY9, ADD2, ADGRG1, ADSS2, AFG2A, AGGF1, AGO1, AGPAT3, AGPAT4, AHDC1, AHRR, AIF1L, AKAP13, AKIRIN1, AKNA, ALDH3A2, ALKBH4, ALPK3, AMOT, AMZ1, ANAPC7, ANKMY2, ANKRD17, ANKRD52, ANKS1A, ANO5, ANXA5, AOAH, AP1G1, APBA3, APTX, ARAP1, ARFGAP1, ARFRP1, ARHGAP1, ARHGAP24, ARHGAP26, ARHGDIA, ARHGEF11, ARHGEF12, ARID3B, ARID5A, ARL1, ARL2BP, ARPC1A, ARSA, ARSI, ASF1A, ASPNAT, ATG7, ATL3, ATP6V0D1, ATPAF2, ATXN10, AUP1, BABAM1, BACE2, BAG1, BAG2, BAG5, BAIAP2L1, BAP1, BAZ2A, BBIP1, BBOF1, BBS10, BCAP31, BCAR3, BCAS4, BCR, BDH1, BEND7, BFAR, BIN3, BIRC5, BMP6, BMS1, BNC1, BOP1, BORCS5, BORCS8, BRAP, BRDT, BRF2, BROX, BTF3L4, BTRC, BUD31, BYSL, C10orf88, C11orf58, C12orf43, C18orf54, C1QBP, C1orf56, C2CD2L, C2orf42, C4orf50, C6orf120, C9orf78, CABLES2, CABYR, CACNA1A, CACNA1E, CACNA1H, CACNB2, CAMK2A, CAMLG, CAMSAP3, CAND2, CAPN12, CAPN15, CARS1, CASKIN1, CASKIN2, CASP2, CASP3, CAST, CASTOR2, CBLN4, CBX3, CBX5, CCBE1, CCDC124, CCDC18, CCDC59, CCDC88C, CCDC9, CCDC90B, CCNB1IP1, CCNF, CCNI2, CCNK, CCNT1, CD163L1, CD2AP, CD320, CD59, CDC25A, CDC37, CDC40, CDC42, CDCA2, CDCA5, CDH1, CDH15, CDK12, CEBPZ, CELF3, CELSR1, CENPC, CEP104, CEP63, CERS6, CETN2, CFAP92, CFTR, CHD2, CHD3, CHD7, CHFR, CHIC1, CHMP4B, CHRNA5, CHSY1, CLCC1, CLDN18, CLDND1, CLN8, CLPP, CLPS, CLPX, CLTC, CMPK1, CNIH4, CNOT9, CNTN6, CNTRL, COA7, COG8, COLGALT1, COPB2, COQ2, CORO1A, COX15, COX5A, CPA1, CPAP, CPEB1, CPLX4, CPM, CPNE9, CPSF2, CPSF6, CRABP1, CRAMP1, CRAT, CRB3, CRIPT, CRLF3, CRPPA, CRYZL1, CSDE1, CSGALNACT1, CSMD3, CSNK1A1, CSNK1G1, CSRNP2, CSTB, CTCF, CTNNB1, CTNND2, CTSB, CWF19L1, CYB5R5, CYP20A1, CYTH2, CYTIP, DAAM1, DAPK3, DCAF12, DCAF5, DCUN1D1, DCUN1D2, DDX11, DDX19A, DDX21, DDX24, DDX25, DDX28, DDX50, DDX55, DDX56, DECR2, DEDD2, DEF8, DEGS2, DENND4A, DGCR2, DGCR6L, DHDDS, DIAPH1, DICER1, DISP1, DLGAP5, DLX6, DMTF1, DNAJA2, DNAJA3, DNAJA4, DNAJB1, DNAJB2, DNAJC10, DNAJC17, DNAJC18, DNAJC2, DNMT3A, DOHH, DOK5, DOK7, DOP1A, DOT1L, DPP9, DRC9, DSCC1, DUT, DVL1, DYNC1LI1, DYNC2I2, DYNLT1, DYRK1A, DYRK2, DYSF, EBAG9, EDF1, EEIG1, EFCAB7, EHD1, EIF2AK2, EIF2S1, EIF2S2, EIF3I, EIF3J, EIF5, ELAVL2, ELP3, EML4, ENO1, ENOX1, ENTPD5, EP300, EPB41, EPB41L1, EPHB2, EPOP, EPRS1, EPS15, EPS15L1, EPS8L1, ERH, ERI3, ERLN, ESCO1, ESYT3, ETF1, ETV6, EXOG, EZR, FAF2, FAHD2A, FAM114A2, FAM120AOS, FAM120B, FAM149B1, FAM168A, FAM168B, FAM193A, FAM204A, FAM221A, FAM228A, FAM47E, FAM53B, FANCD2, FAT2, FBRSL1, FBXL19, FBXO38, FBXO42, FBXO45, FBXO5, FBXO9, FGD3, FGF9, FHIP1B, FHIP2B, FIGN, FIP1L1, FIZ1, FKBP15, FLAD1, FLOT1, FLYWCH2, FOXM1, FOXO3, FPGS, FRMD6, FSD1, FST, FTCD, FTH1, FTSJ3, FXR2, G6PC3, GAB2, GABRB3, GAL3ST1, GAPDH, GARS1, GAS7, GATAD2B, GCAT, GCDH, GCHFR, GCNT3, GDPGP1, GID4, GINS2, GINS4, GIPC1, GJA3, GKAP1, GLE1, GLRX2, GNA11, GNAS, GNL3, GOLGA7, GOLM1, GOT1, GPANK1, GPATCH8, GPC1, GPC6, GPR107, GPR108, GPR39, GPS1, GRAMD2A, GRAMD4, GRHL1, GRIN2A, GRK2, GRM7, GRPEL1, GRWD1, GSKIP, GTF2E1, GTF2H5, GTF3C3, GTPBP1, GTPBP3, GTSF1, GUCY1A1, GUK1, GYG1, HADH, HAGH, HDAC2, HDAC5, HDGF, HDLBP, HECTD3, HELQ, HHLA2, HIC2, HINFP, HIP1, HIP1R, HIPK2, HIRA, HLF, HM13, HMMR, HNF1A, HNRNPC, HNRNPM, HNRNPUL2, HP1BP3, HROB, HSDL1, HSPA1B, HSPA1L, HSPA4, HSPA4L, HUWE1, IBA57, IER2, IFNAR1, IFNAR2, IGF1R, IGSF3, IL1RAP, IL3RA, INAFM2, INO80D, IRF2BPL, IRGQ, IRS1, ITSN1, IVD, IWS1, IZUMO1R, JAG1, JHY, KANSL3, KATNIP, KCNA4, KCNA7, KCNAB1, KCND2, KCNJ12, KCNK16, KCTD10, KCTD21, KDELR3, KDF1, KDM2A, KDM2B, KDM5A, KDM7A, KHDRBS1, KHDRBS3, KHK, KIAA1143, KIAA2012, KIAA2013, KLC3, KLHL18, KLHL32, KLHL9, KMT2E, KMT5C, KPNA1, KTN1, LAMB4, LAMP3, LAMTOR5, LANCL2, LARP4, LARS1, LEMD3, LGALS4, LHX4, LIG3, LINS1, LMO4, LMO7, LONP2, LPIN2, LRCH3, LRPAP1, LRRC1, LRRC27, LRRC4B, LRRC59, LRRC8A, LRWD1, LSM12, LUZP1, LYPD1, LYPLA2, LYSET, MACO1, MAFF, MAML1, MAP10, MAP2K3, MAP3K15, MAP4K2, MAPDA, MAPK12, MBD3, MBIP, MBTD1, MCAT, MCM3, MCM3AP, MDC1, MDH2, MEAK7, MED18, MEI1, MEPCE, MFAP4, MFN2, MFSD11, MIA3, MIGA2, MIMS1, MINAR1, MINDY3, MISP3, MITD1, MKLN1, MLEC, MMACHC, MORN4, MPHOSPH10, MRFAP1L1, MRPL11, MRPL20, MRPL47, MRPL52, MRPS16, MRPS22, MRTO4, MTF2, MTFR2, MTHFR, MYBBP1A, MYCBP, MYCBP2, MYH13, MYO18A, MYO1E, MYO5A, N4BP2L2, NAA20, NAA40, NACC1, NAF1, NAIF1, NANOS1, NARS1, NAXD, NBL1, NCAPG, NCOA4, NCOR2, NDE1, NDRG4, NDUFA8, NDUFAF4, NDUFAF6, NDUFB10, NEFH, NEFM, NEK6, NFATC1, NFE2L2, NFIC, NFX1, NFXL1, NFYC, NICOL1, NIPAL3, NIPBL, NKD1, NLRP12, NOC4L, NOCT, NOL6, NOL7, NOL8, NOP56, NOP58, NOPCHAP1, NOTCH1, NPAS3, NPLOC4, NPM2, NR2C1, NR2C2AP, NR2F2, NREP, NRG4, NRXN3, NSD2, NSFL1C, NSUN6, NT5DC3, NTMT1, NTNG2, NTRK2, NUCLEOLIN, NUDCD3, NUDT16, NUF2, NUP210, NUP50, NUP88, NXPE3, NXT1, OFD1, OGDH, OGFOD1, OLA1, OLFML1, OPA3, OPHN1, OR51E1, ORAI1, OSBP, OSBPL10, OSER1, OST4, OTULIN, OTX2, OVCH1, PACC1, PACSIN2, PAF1, PAIP2, PALB2, PALM3, PANK1, PANK4, PARD6G, PARP1, PCCB, PCDH11X, PCYOX1L, PDCD10, PDCD5, PDE4D, PDE6B, PDE8B, PDE9A, PDGFRL, PDHA1, PDIA4, PDPN, PDSS1, PER1, PEX11B, PEX7, PGAP6, PGM5, PHAX, PHF12, PHF23, PHIP, PHKG2, PHRF1, PIN1, PINK1, PIP4K2A, PITPNA, PKNOX2, PLAAT5, PLAGL2, PLBD2, PLD3, PLD6, PLEKHG3, PLEKHG5, PLEKHO1, PMEL, PMS1, PMS2, PNLDC1, PNPLA2, POFUT1, POLA2, POLI, POLR1F, POLR3H, POM121C, POMT1, POU2F1, PPARGC1B, PPDPF, PPIC, PPIP5K1, PPM1G, PPME1, PPP1R12C, PPP1R13B, PPP1R15A, PPP2R3A, PPP2R3C, PPP2R5D, PPP2R5E, PPP3CA, PPP6R3, PPRC1, PRDM4, PREP, PRKRIP1, PRMT2IP, PRMT7, PROCA1, PROCR, PROSER3, PRPF31, PRPF6, PRR15, PRR5, PRRC2B, PRRC2C, PRSS51, PRUNE2, PSMA3, PSMB1, PSMC2, PSMC5, PSMD1, PSMD12, PSMD14, PSMD7, PSMD8, PSTPIP1, PTBP1, PTCD3, PTDSS2, PTH2R, PTPN4, PTPRS, PUM1, PUM3, PXMP4, PYGB, RAB11FIP4, RAB1B, RAB2B, RAB3IL1, RAB5C, RAB6B, RAB7A, RABGAP1, RABL3, RAD23B, RAD51, RAD51D, RAD54B, RAD54L, RAD54L2, RALBP1, RANBP17, RAP2A, RASA4B, RASAL3, RASL10A, RBM15B, RBM46, RBSN, REEP2, REEP4, REEP6, REL, RETREG2, REX1BD, REXO4, RFX4, RGS14, RGS22, RHOBTB2, RHPN1, RING1, RINT1, RIOK2, RIOX2, RLN1, RMDN3, RMP64, RND2, RNF113A, RNF122, RNF125, RNF157, RNF168, RNF180, RNF2, RNF20, RNF216, RNF25, RNF8, RNH1, ROBO4, ROPN1L, RPH3A, RPS6KB2, RPS6KC1, RPS6KL1, RRP9, RS1, RSRC2, RTL10, RUFY1, RXRA, SALL3, SAMD4A, SAMHD1, SAP130, SAP30BP, SARAF, SARDH, SATB1, SBNO2, SCAF4, SCAP, SCARB1, SCFD1, SCRN3, SDHAF2, SDK2, SEC14L1, SEC31A, SELENOK, SELENOT, SENP8, SEPTIN7, SESN2, SETD1B, SETDB1, SF3A3, SFSWAP, SGK1, SGTA, SHD, SHE, SHISA5, SIGIRR, SIL1, SIMC1, SKA1, SKI, SKIC8, SLC22A2, SLC25A1, SLC25A26, SLC25A33, SLC25A37, SLC25A38, SLC30A3, SLC38A7, SLC43A3, SLC45A4, SLC4A2, SLC4A8, SLC66A1, SLC7A5, SLC7A7, SLF1, SLIRP, SLIT3, SMAP1, SMARCAL1, SMARCC2, SMC2, SMG9, SMS, SNAPC4, SNTG2, SNU13, SNX10, SNX13, SNX21, SORBS3, SOX5, SPAG9, SPATA6L, SPATA7, SPATC1L, SPDL1, SPOP, SPRED2, SPRING1, SPRTN, SPRY4, SPRYD7, SPTSSA, SREK1IP1, SRFBP1, SRPK2, SRPRB, SRRD, SRSF9, SSBP1, SSU72L5, ST3GAL1, ST7, STARD5, STEEP1, STK40, STX10, STX4, STXBP3, SUGP1, SURF2, SURF6, SVIL, SYAP1, SYCE1, SYCP3, SYF2, SYNJ2, SYSRN, SYT11, SYT2, SYT9, TAB1, TAF1A, TAF5L, TAF8, TAF9, TANGO2, TARS1, TBC1D12, TBC1D23, TBC1D32, TBL1X, TBL1XR1, TCF3, TCF4, TCHP, TCP11, TCTA, TCTN3, TEAD3, TENT4A, TENT4B, TENT5B, TET2, TEX30, TFIP11, TFR2, THEM6, THG1L, THNSL1, THRA, TIMD4, TIMELESS, TIMM23, TIMM44, TM2D2, TMBIM6, TMCO1, TMEM115, TMEM125, TMEM127, TMEM147, TMEM175, TMEM179, TMEM201, TMEM221, TMEM242, TMEM268, TMEM39A, TMEM39B, TMEM41A, TMEM60, TMEM80, TMTC3, TMX4, TNIK, TNIP1, TNPO3, TNRC18, TNRC6B, TNRC6C, TOB2, TOGARAM1, TOMM34, TONSL, TOP2A, TOP3A, TOPORS, TOR1A, TPI1, TPMT, TRAF3, TRAM1, TRIM11, TRIM26, TRIM5, TRIM61, TRIM68, TRIP11, TRMT10C, TRMT2A, TRNAU1AP, TRNT1, TSC2, TSLIG3A, TSLIG3C, TSPAN17, TSPAN18, TSR2, TSSC4, TTC16, TTC38, TTC9, TTC9C, TUBA3E, TUFM, TUNAR, TWSG1, UBA2, UBALD2, UBAP2, UBAP2L, UBE2A, UBE2B, UBE2E2, UBE2F, UBE2O, UBE3D, UBIAD1, UBQLN4, UBR4, UBXN1, UBXN4, UBXN6, UBXN7, UFM1, UGGT1, UIMC1, UNC13B, UNC13D, UPB1, URGCP, URI1, USP11, USP36, USP4, USP6NL, UTP15, VASP, VCP, VIRMA, VMP1, VPS13B, VPS36, VPS4A, VPS8, VRK2, VTI1B, WBP11, WBP1L, WBP4, WDR35, WDR38, WDR43, WDR46, WDR7, WTIP, WWC1, XG, XKR8, XPA, XPNPEP1, XPO4, XRCC4, XRCC5, YBX1, YKT6, YWHAB, ZAR1, ZBTB14, ZBTB37, ZC3H18, ZCCHC10, ZCCHC17, ZDBF2, ZDHHC5, ZFAND2B, ZFP62, ZFTRAF1, ZFYVE1, ZFYVE27, ZMAT2, ZMAT5, ZMYND11, ZNF107, ZNF133, ZNF146, ZNF155, ZNF16, ZNF160, ZNF181, ZNF184, ZNF212, ZNF22, ZNF222, ZNF250, ZNF256, ZNF329, ZNF337, ZNF343, ZNF394, ZNF398, ZNF419, ZNF443, ZNF445, ZNF514, ZNF526, ZNF529, ZNF541, ZNF543, ZNF544, ZNF549, ZNF552, ZNF555, ZNF567, ZNF57, ZNF579, ZNF582, ZNF609, ZNF628, ZNF638, ZNF641, ZNF649, ZNF652, ZNF687, ZNF689, ZNF704, ZNF737, ZNF746, ZNF761, ZNF764, ZNF786, ZNF865, ZNF888, ZNRF1, ZPR1, ZRSR2, ZSCAN29, ZSWIM4, ZWILCH

Column: 41594_2022_908_MOESM3_ESM.xlsx-Supplementary_Table_7_sheet4-Unnamed_1
Caption: 50 µm. Germinal vesicle, GV; metaphase I, MI; metaphase II, MII; one-cell, 1C; two-cell, **2**  Supplementary Tables 1–19
Genes (821): ABCB4, ABCD4, ABTB2, ACIN1, ACLY, ACTG1, ACTL8, ADAR, ADCY9, ADD3, ADH5, ADPGK, AGFG2, AGPAT2, AHSA1, AIFM1, AIP, AKIRIN2, AKR1B1, ALAS1, ALKBH2, ALKBH5, AMD1, AMOT, ANKH, ANKLE2, ANO6, ANXA7, AP1M1, ARF1, ARG2, ARHGAP45, ARIH1, ARPC2, ARPC3, ASF1A, ATAD1, ATF4, ATL2, ATP1A1, ATP1B1, ATP2A2, ATP5F1A, ATP5IF1, ATP5ME, ATP6V1G1, ATRAID, ATXN2L, AURKA, B3GNT2, B4GALT1, BABAM1, BAIAP2, BAIAP2L1, BCL2L10, BHLHE40, BIN3, BLCAP, BMP6, BOD1, BORCS5, BPGM, BRI3, BRIX1, BSG, BTBD10, BTG4, BTRC, BUD31, BYSL, C11orf24, C19orf53, C1orf174, C1orf226, C2orf76, C5orf58, CALM1, CALM2, CAMLG, CARMIL1, CCDC167, CCDC25, CCDC50, CCDC6, CCDC77, CCNB2, CCNB3, CCNJ, CCNP, CCNYL1, CCT3, CCT8, CCZ1, CD55, CDC123, CDC25B, CDC34, CDC5L, CDCA2, CDH1, CDH3, CDK2AP2, CDK7, CDK8, CEMIP2, CENPE, CENPS, CEP131, CEP20, CFAP298, CFAP58, CFAP92, CFAP96, CGN, CHAF1A, CHAMP1, CHEK1, CKS1B, CLEC10A, CLMB, CLPTM1L, CLPX, CLTA, CMC2, CMTR1, CNBP, CNN3, CNNM2, CNOT11, CNOT6L, CNTROB, COASY, COMMD10, COMMD7, COPRS, COPS3, COPS7B, COPS8, COX6C, COX7C, CREB3L2, CRKL, CSDE1, CSRP1, CSRP2, CSTB, CTNNA1, CTNNB1, CTNNBL1, CTSC, CTSV, CTTN, CTU2, CUL5, CYB5A, CYSTM1, DAPK3, DCAF7, DCDC2, DCLK2, DDX11, DDX3X, DDX4, DDX54, DEAF1, DEPDC7, DES, DHX30, DHX38, DHX58, DLG3, DLGAP5, DLL3, DLST, DNAH10, DNAJA1, DNAJA2, DNAJB1, DNAJB11, DNAJC1, DNAJC17, DNAJC9, DNMT1, DOP1A, DPF2, DPPA3, DPPA5, DTX2, DUSP22, DUSP5, DYNC2I2, EBP, EEF2, EEPD1, EFCAB10, EFTUD2, EIF1, EIF2A, EIF3C, EIF3CL, EIF3I, EIF3M, EIF4A2, EIF4E1B, EIF4ENIF1, EIF4G2, EIF5AL1, EIF5B, ELAC2, ELF1, ELMO2, EMC3, ENG, ENY2, EPSTI1, ERC2, ERMARD, ESCO2, ESRP1, ETFA, EXOC4, EXT1, EXTL3, EZHIP, EZR, FADS3, FAM13A, FAM199X, FAM220A, FANCI, FBLN7, FBXO34, FBXO43, FBXW12, FDFT1, FH, FIGLA, FIGNL1, FLOT1, FLYWCH2, FN1, FNTB, FOS, FOXR1, FRG1, FTCD, FTL, FUS, FXR1, FXR2, GAB1, GAB2, GADD45GIP1, GCAT, GCH1, GCNT3, GDF9, GDI2, GEMIN5, GINS2, GNB1, GNB2, GNG2, GNL2, GNPDA1, GOLGA7, GOT2, GPN2, GPR137, GPR37, GPR39, GPT2, GPX1, GRB7, GRHPR, GRPEL2, GSDME, GSK3A, GTF2B, GTF2H5, GTF3C6, GTSF1, GYG1, HAGH, HAUS8, HDC, HDGFL2, HENMT1, HERC6, HES6, HEXB, HHEX, HIC2, HIRIP3, HJURP, HMGB1, HMGB3, HMGCR, HMGN1, HMGXB3, HNRNPA1, HNRNPA2B1, HNRNPF, HPF1, HPRT1, HSP90AA1, HSP90AB1, HSP90B1, HSPA1A, HSPA1B, HSPA4, HSPE1, HYAL2, HYLS1, IAH1, ICMT, IDH1, IER2, IFT25, IFT52, IFTAP, IGBP1, IL13RA1, IL3RA, ILF2, ILKAP, IMMT, INSIG1, INTS8, IPO8, IQGAP2, IRF8, ITM2C, ITPK1, IWS1, JARID2, JMJD6, JUND, KALRN, KCNK9, KCTD2, KCTD5, KDM1A, KDM1B, KHDC3L, KIF22, KIF2C, KIF4A, KIFC3, KIT, KLHDC3, KLHL18, KPNA7, LAD1, LAMB1, LAMTOR4, LAPTM4B, LARP7, LCMT1, LDLRAP1, LIMA1, LMF2, LRCH3, LRRC59, LSM14B, LTA4H, MADD, MAGOH, MAP1S, MAP2K1, MAP2K3, MAP2K7, MAP3K7CL, MAPK12, MAPK4, MARCHF7, MARS1, MCM2, MCM3, MCM7, MED15, MED16, MED18, MED19, MEPCE, METTL9, MFHAS1, MFSD2A, MGRN1, MIS18A, MIXL1, MKNK2, MLLT1, MPG, MRFAP1, MRNIP, MRPL18, MRPL22, MRPS9, MSL2, MSRA, MT1E, MTFR1L, MTIF3, MTMR3, MTOR, MTRFR, MTUS1, MXD1, MYBL2, MYOCOS, NANOS1, NARF, NASP, NDUFA1, NDUFAB1, NDUFS8, NECAP2, NEFH, NEK1, NELFA, NEMP1, NFKBIA, NKD2, NLRP11, NLRP13, NLRP2, NLRP4, NLRP5, NLRP7, NLRP9, NOP53, NOP56, NPC1, NPM2, NPM3, NRAP, NRBP1, NSG1, NSUN5, NUDC, NUDCD1, NUDT21, NUP133, NUP35, NUP62, NUP85, NUP88, OAT, ODC1, OFD1, OOEP, OOSP2, OOSP4B, ORMDL1, OSBP, OSBPL10, OTX2, P4HB, PABPN1L, PADI6, PAIP1, PAIP2, PARL, PARP1, PARP12, PARP16, PATL2, PAXIP1, PCBP1, PCCB, PCNA, PCP4L1, PDCD5, PDCL3, PDE6C, PDE9A, PDLIM2, PDPK1, PEX14, PFDN2, PFN1, PGD, PHC2, PHF8, PICALM, PIGU, PINX1, PITHD1, PITPNB, PITRM1, PLAA, PLEK2, PLEKHF2, PLEKHM2, PLEKHO1, POLB, POLE, POLE4, POLR2A, POLR2C, POLR2J, POLR2M, POMZP3, PPIB, PPM1G, PPP1R35, PPP1R3D, PPP2CA, PPP2R1A, PPP2R5C, PPP4C, PPRC1, PRADC1, PRDM4, PRDX1, PRKCZ, PRKD2, PRMT1, PROSER1, PRPF31, PRPF6, PRR15, PRR23E, PRR5L, PRRC2A, PSMA3, PSMA4, PSMA7, PSMB1, PSMB7, PSMC5, PSMD2, PSMD3, PSMD4, PSMD6, PSMD7, PSMG1, PSMG2, PSTPIP1, PTGES3, PTOV1, PTPN3, PTTG1, QARS1, RAB1A, RAB2A, RAC1, RADIL, RAE1, RALY, RANBP1, RANGAP1, RARRES2, RASA4, RASA4B, RBBP5, RBBP7, RBM17, RBM38, RBM42, RBPMS2, RBX1, RCC2, REC114, RER1, RESF1, RFWD3, RGS2, RHOA, RIIAD1, RIOX2, RMDN3, RMND5A, RND1, RNF10, RNF113A, RNF114, RNF122, RNF187, RNF220, RNF34, RNF38, ROBO3, RPL11, RPL12, RPL13A, RPL18, RPL19, RPL23, RPL24, RPL27A, RPL28, RPL29, RPL30, RPL34, RPL35, RPL36, RPL36AL, RPL37, RPL37A, RPL5, RPL7A, RPL8, RPLP1, RPLP2, RPS11, RPS16, RPS19, RPS20, RPS21, RPS24, RPS29, RPS3, RPS4X, RPS5, RPS6, RPS8, RPUSD4, RRM2, RSL24D1, RTCB, RTN4, RTRAF, SACM1L, SAMHD1, SARAF, SCAF8, SCAP, SDCCAG8, SDHA, SEC22A, SEC24C, SEC61A1, SEC61B, SELENOK, SERF2, SERHL2, SERTAD3, SF3A3, SFI1, SGF29, SH2D4A, SH3GLB1, SHC2, SHD, SIAH1, SIN3A, SIPA1L2, SIRAL1, SKP2, SLBP, SLC1A5, SLC25A39, SLC25A5, SLC25A6, SLC26A6, SLC38A9, SLC43A3, SLC75A1, SLC7A7, SLIRP, SMARCA2, SMARCB1, SMN1, SMN2, SMS, SNAP29, SNAPC5, SNRNP70, SNRPC, SNRPD1, SNRPE, SNRPF, SNX1, SNX4, SOHLH2, SOX13, SOX15, SPDL1, SPG21, SPINT2, SPR, SPTBN1, SRSF9, SSNA1, ST14, ST3GAL4, STAG3, STARD7, STEEP1, STRAP, STX3, SUB1, SUGCT, SUMO2, SURF2, SURF4, SUSD6, SVOPL, SYVN1, TACC3, TADA2A, TAF5L, TALDO1, TARDBP, TASOR, TBC1D1, TBC1D14, TBCB, TBCC, TCL1A, TCOF1, TENT4A, TENT5B, TENT5C, TEX264, TEX30, THAP7, THOC3, THYN1, TIAM1, TICRR, TIMM17A, TIPARP, TJAP1, TLE6, TM9SF2, TMBIM6, TMCC2, TMED2, TMEM11, TMEM131L, TMEM248, TMEM41A, TMEM9, TMPO, TMSB4X, TOGARAM2, TOMM7, TOR3A, TPD52, TPM1, TPT1, TPX2, TRAF3IP2, TRAFD1, TRAPPC12, TRIM11, TRIM61, TRIM71, TRIO, TRIP12, TRMT112, TRMT44, TSC22D2, TSG101, TSN, TSTD2, TTC5, TTYH2, TUBA1B, TUBA1C, TUBA4A, TUBA4B, TUBB4B, TUBB8, UBB, UBC, UBE2C, UBE2D3, UBE2I, UBE2Q2, UBE2T, UBQLN1, UBR2, UBXN11, UCHL1, UCMA, UGP2, UNC13C, UNC13D, UNG, UNKL, UQCRB, UQCRC1, USP2, USP34, UTP14A, VAPB, VPS35L, WDR1, WDR26, WEE2, WLS, XKR8, YARS2, YBX2, YEATS2, YPEL1, YPEL5, ZAR1, ZAR1L, ZBTB49, ZC3H15, ZCCHC7, ZFAND2A, ZFYVE21, ZNF142, ZNF155, ZNF227, ZNF304, ZNF397, ZNF593, ZNF76, ZNF799, ZNF821, ZP2, ZP3, ZSCAN21, ZSWIM3
